Paper: PMC10290657
Source: Rummagene, which extracts columns of genes from supplementary tables. Genes are given as human symbols even where the study used another organism, and not in the table's order.

Column: 41398_2023_2521_MOESM6_ESM.pdf-516-Unnamed_1; 41398_2023_2521_MOESM6_ESM.pdf-517-Unnamed_1
Caption: DE across any KC subtype between CIT-fed and control flies (Fig. 5B–D, Supplementary Table **T5**)  Supplemental Table 5
Genes (27): MED20, MED10, MED31, MCPH1, MED1, MED17, MED26, MCU, MED28, MED4, MED6, MED16, MED8, MED30, MED27, MED7, MED18, MED19, MED23, MED11, MED24, MED25, MED15, MED22, MED21, MED14, MCTS1
